Gene lists read by software from the paper's tables and supplementary files (Rummagene). Names were converted to human gene symbols, whatever the organism studied; row order is not kept.

Genes (6): CD44, MAPK7, PPRC1, TSC2, LRRFIP1, NEDD4L
Column: media-1.pdf-54-Gene

Paper: PMC10802621
